Paper: PMC11513269
Source: Rummagene, which extracts columns of genes from supplementary tables. Genes are given as human symbols even where the study used another organism, and not in the table's order.

Column: Table2.xlsx-Suppl_T2-Unnamed_1
Genes (9): CD68, CD274, LAG3, CTLA4, NCAM1, GZMB, CD8A, FOXP3, HLA-G
